Paper: PMC11892979
Source: Rummagene, which extracts columns of genes from supplementary tables. Genes are given as human symbols even where the study used another organism, and not in the table's order.

Column: AIAN-28-49.nxml-Table_2-Gene
Genes (7): ADARB1, ADK, ADORA1, CREB1, FOS, MAPK1, NT5E
